Paper: PMC8759778
Gene lists read by software from the paper's tables and supplementary files (Rummagene). Names were converted to human gene symbols, whatever the organism studied; row order is not kept.

Column: jci-132-150634-s171.xlsx-Table3_ImmPort_immune_genes-AZGP1
Caption: Supplemental Tables 3 and 4
Genes (1003): ACKR1 ACKR3 ACVR1B ACVR1C ACVR2A ACVR2B ACVRL1 ADA2 ADCYAP1R1 ADIPOQ ADIPOR1 ADIPOR2 ADM ADM2 ADRB1 ADRB2 ADRM1 AGRP AGT AGTR1 AGTR2 AIMP1 AKT1 AKT2 AKT3 AMBN AMELX AMH AMHR2 ANGPT1 ANGPT4 ANGPTL1 ANGPTL2 ANGPTL3 ANGPTL4 ANGPTL5 ANGPTL6 ANGPTL7 AP3B1 APLN APLNR AR ARAF AREG ARTN AVP AVPR1A AVPR1B AVPR2 AZU1 B2M BCL10 BDNF BID BLNK BMP1 BMP10 BMP15 BMP2 BMP3 BMP4 BMP5 BMP6 BMP7 BMP8A BMP8B BMPR1A BMPR1B BMPR2 BRAF BRD8 BTC BTK C3 C3AR1 C5 C5AR1 C5AR2 CALCA CALCB CALCR CALCRL CALR CAMP CANX CARD11 CASP3 CAT CBL CBLB CBLC CCK CCL1 CCL11 CCL13 CCL14 CCL15 CCL16 CCL17 CCL18 CCL19 CCL2 CCL20 CCL21 CCL22 CCL23 CCL24 CCL25 CCL26 CCL27 CCL28 CCL3 CCL3L3 CCL4 CCL4L1 CCL5 CCL7 CCL8 CCN1 CCN2 CCR1 CCR10 CCR3 CCR4 CCR5 CCR6 CCR7 CCR8 CCR9 CCRL2 CD19 CD1A CD1B CD1C CD1D CD1E CD209 CD22 CD244 CD247 CD28 CD320 CD3D CD3E CD3G CD4 CD40 CD40LG CD48 CD70 CD72 CD74 CD79A CD79B CD81 CD8A CD8B CDC42 CDK4 CDNF CER1 CGA CGB2 CHGA CHGB CHP2 CHUK CIITA CKLF CLCF1 CLEC11A CLEC4M CMA1 CMKLR1 CMTM1 CMTM2 CMTM3 CMTM4 CMTM5 CMTM6 CMTM7 CMTM8 CNTF CNTFR CORT CR2 CREB1 CRH CRHR1 CRHR2 CRIM1 CRIPTO CRIPTO3 CRLF1 CRLF2 CRLF3 CSF1 CSF1R CSF2 CSF2RA CSF2RB CSF3 CSF3R CSH1 CSHL1 CSPG5 CTF1 CTLA4 CTSB CTSE CTSG CTSL CTSS CX3CL1 CX3CR1 CXCL1 CXCL10 CXCL11 CXCL12 CXCL13 CXCL14 CXCL16 CXCL17 CXCL2 CXCL3 CXCL5 CXCL6 CXCL8 CXCL9 CXCR2 CXCR3 CXCR4 CXCR5 CXCR6 CYSLTR1 CYSLTR2 DEFA1 DEFA3 DEFA5 DEFB1 DEFB104A DKK1 EBI3 ECPAS EDN1 EDN2 EDN3 EDNRA EDNRB EGF EGFR ENG EPGN EPO EPOR ERAP1 ERAP2 EREG ESM1 ESR1 ESR2 ESRRA ESRRB ESRRG FAM3B FAM3C FAM3D FAS FASLG FCER1G FCGR2B FCGR3A FCGR3B FCGRT FGF1 FGF10 FGF11 FGF12 FGF13 FGF14 FGF16 FGF17 FGF18 FGF19 FGF2 FGF20 FGF21 FGF22 FGF23 FGF3 FGF4 FGF5 FGF6 FGF7 FGF8 FGF9 FGFR1 FGFR2 FGFR3 FGFR4 FGFRL1 FIGNL2 FLT1 FLT3 FLT3LG FLT4 FOS FPR1 FPR2 FSHB FSHR FYN GAL GALP GALR2 GALR3 GAST GCG GCGR GDF1 GDF10 GDF11 GDF15 GDF2 GDF3 GDF5 GDF6 GDF7 GDF9 GDNF GH1 GH2 GHR GHRH GHRHR GHRL GHSR GIP GIPR GKN1 GLP1R GLP2R GMFB GMFG GNRH1 GNRH2 GNRHR GPER1 GPHA2 GPHB5 GPI GPR17 GPR32 GPR33 GRAP2 GRB2 GREM1 GREM2 GRN GRP GSK3B GUCA2A GZMB HAMP HBEGF HCST HDGF HDGFL3 HFE HGF HLA-A HLA-B HLA-C HLA-DMA HLA-DMB HLA-DOA HLA-DOB HLA-DPA1 HLA-DPB1 HLA-DQA1 HLA-DQA2 HLA-DQB1 HLA-DRA HLA-DRB1 HLA-DRB3 HLA-DRB4 HLA-DRB5 HLA-E HLA-F HLA-G HNF4A HNF4G HRAS HSP90AA1 HSP90AB1 HSPA1B HSPA1L HSPA2 HSPA4 HSPA5 HSPA6 HSPA8 HTN3 HTR3A HTR3B HTR3C HTR3D HTR3E IAPP ICAM1 ICAM2 ICOS IFI30 IFITM1 IFNA10 IFNA13 IFNA14 IFNA16 IFNA17 IFNA2 IFNA21 IFNA4 IFNA5 IFNA6 IFNA7 IFNA8 IFNAR1 IFNAR2 IFNB1 IFNE IFNG IFNGR1 IFNGR2 IFNK IFNL1 IFNL2 IFNL3 IFNLR1 IFNW1 IGF1 IGF1R IGF2 IGF2R IKBKB IKBKG IL10 IL10RA IL10RB IL11 IL11RA IL12A IL12B IL12RB1 IL12RB2 IL13 IL13RA1 IL13RA2 IL15 IL15RA IL16 IL17A IL17B IL17C IL17D IL17F IL17RA IL17RB IL17RC IL17RD IL17RE IL18 IL18R1 IL18RAP IL19 IL1A IL1B IL1R1 IL1R2 IL1RAP IL1RN IL2 IL20 IL20RA IL20RB IL21 IL21R IL22 IL22RA1 IL22RA2 IL23A IL23R IL24 IL25 IL26 IL27 IL27RA IL2RA IL2RB IL2RG IL3 IL31 IL31RA IL32 IL33 IL33R IL34 IL36A IL36B IL36G IL36R IL36RN IL37 IL38 IL3RA IL4 IL4R IL5 IL5RA IL6 IL6R IL6ST IL7 IL7R IL9 IL9R INHA INHBA INHBB INHBC INHBE INPP5D INS INSL3 INSL4 INSL5 INSL6 INSR ITGAL ITGB2 ITK JAG1 JAG2 JUN KDR KIR2DL1 KIR2DL2 KIR2DL3 KIR2DL4 KIR2DL5A KIR2DS1 KIR2DS3 KIR2DS4 KIR2DS5 KIR3DL1 KIR3DL2 KIR3DL3 KITLG KL KLRC1 KLRC2 KLRC3 KLRC4 KLRD1 KLRK1 KRAS LACRT LAT LCK LCP2 LECT2 LEFTY1 LEFTY2 LEP LEPR LGMN LGR4 LGR5 LGR6 LHB LHCGR LIF LIFR LILRB3 LRSAM1 LTA LTB LTB4R LTB4R2 LTBP1 LTBP2 LTBP3 LTBP4 LTBR LYN MALT1 MANF MAP2K1 MAP2K2 MAP3K14 MAP3K8 MAPK1 MAPK3 MC1R MC2R MC3R MC4R MCHR1 MCHR2 MDK MET MIA MICA MICB MIF MLN MLNR MPL MR1 MSTN MTNR1A MTNR1B MYDGF NAMPT NCK1 NCK2 NCR1 NCR2 NCR3 NDP NENF NFAT5 NFATC1 NFATC2 NFATC3 NFATC4 NFKB1 NFKBIA NFKBIB NFKBIE NFYA NFYB NFYC NGF NGFR NMB NMBR NODAL NPFF NPPA NPPB NPPC NPR1 NPR3 NPY NR0B1 NR0B2 NR1D1 NR1D2 NR1H2 NR1H3 NR1H4 NR1I2 NR1I3 NR2C1 NR2C2 NR2E1 NR2E3 NR2F1 NR2F2 NR2F6 NR3C1 NR3C2 NR4A1 NR4A2 NR4A3 NR5A1 NR5A2 NR6A1 NRAS NRG1 NRG2 NRG3 NRG4 NRP1 NRP2 NRTN NTF3 NTF4 NTS NUDT6 OGFR OGN OPRD1 OPRK1 OPRL1 OPRM1 OSGIN1 OSM OSMR OSTN OXT OXTR PAK1 PAK2 PAK3 PAK4 PAK5 PAK6 PDCD1 PDGFA PDGFB PDGFC PDGFD PDGFRA PDGFRB PDGFRL PDIA2 PDIA3 PDK1 PDYN PENK PF4 PF4V1 PGF PGR PGRMC2 PIK3CA PIK3CB PIK3CD PIK3CG PIK3R1 PIK3R2 PIK3R3 PIK3R5 PLAU PLAUR PLCG1 PLCG2 PLXNA1 PLXNA2 PLXNA3 PLXNA4 PLXNB1 PLXNB2 PLXNB3 PLXNC1 PLXND1 PMCH PNOC POMC PPARA PPARD PPARG PPBP PPP3CA PPP3CB PPP3CC PPP3R1 PPP3R2 PPY PRF1 PRKCA PRKCB PRKCG PRKCQ PRL PRLH PRLHR PRLR PROCR PROK1 PROK2 PSMB8 PSMC1 PSMC2 PSMC3 PSMC4 PSMC5 PSMC6 PSMD1 PSMD10 PSMD11 PSMD13 PSMD14 PSMD2 PSMD3 PSMD4 PSMD5 PSMD6 PSMD7 PSMD8 PSME1 PSME2 PSME3 PSPN PTAFR PTGDR PTGDR2 PTGDS PTGER1 PTGER2 PTGER3 PTGER4 PTGFR PTH PTH1R PTH2 PTH2R PTHLH PTK2B PTN PTPN11 PTPN6 PTPRC PYY QRFP RABEP1 RABEP2 RAC1 RAC2 RAC3 RAET1E RAET1G RAET1L RAF1 RARA RARB RARG RASGRP1 RASGRP3 REG1A RELA RELB RETN RETNLB RFX5 RFXANK RFXAP RHOA RLN1 RLN2 RLN3 RNASE2 ROBO1 ROBO2 ROBO3 RORA RORB RORC RXFP1 RXFP2 RXFP3 RXRA RXRB RXRG S100A6 S1PR1 S1PR2 SAA1 SBDS SCG2 SCGB3A1 SCT SCTR SDC1 SDC2 SDC3 SDC4 SECTM1 SEMA3A SEMA3B SEMA3C SEMA3D SEMA3E SEMA3F SEMA3G SEMA4A SEMA4B SEMA4C SEMA4D SEMA4F SEMA4G SEMA5A SEMA5B SEMA6A SEMA6B SEMA6C SEMA6D SEMA7A SH2D1A SH2D1B SH3BP2 SHC1 SHC2 SHC3 SHC4 SLC10A2 SLIT1 SLIT2 SLURP1 SORT1 SOS1 SOS2 SPP1 SST SSTR1 SSTR2 SSTR5 STC1 STC2 SYK TAC1 TACR1 TAP1 TAP2 TAPBP TAPBPL TEC TEK TG TGFA TGFB1 TGFB2 TGFB3 TGFBR1 TGFBR2 TGFBR3 THBS1 THPO THRA THRB TIE1 TNC TNF TNFRSF10A TNFRSF10B TNFRSF10C TNFRSF10D TNFRSF11A TNFRSF11B TNFRSF12A TNFRSF13B TNFRSF13C TNFRSF14 TNFRSF17 TNFRSF18 TNFRSF19 TNFRSF1A TNFRSF1B TNFRSF21 TNFRSF25 TNFRSF4 TNFRSF6B TNFRSF8 TNFRSF9 TNFSF10 TNFSF11 TNFSF12 TNFSF13 TNFSF13B TNFSF14 TNFSF15 TNFSF18 TNFSF4 TNFSF8 TNFSF9 TOR2A TRH TRHR TRPC4AP TSHB TSHR TSLP TUBB3 TXLNA TYMP TYROBP UBR1 UBXN1 UCN UCN2 UCN3 ULBP1 ULBP2 ULBP3 UTS2 UTS2B VAV1 VAV2 VAV3 VDR VEGFA VEGFB VEGFC VEGFD VGF VIP VIPR1 VIPR2 XCL1 XCL2 XCR1 ZAP70

Column: jci-132-150634-s171.xlsx-Table3_Seurat_variable_genes-ABL2
Caption: Supplemental Tables 3 and 4
Genes (535): ABLIM1 ACP5 ACSL6 ACTB ACTN1 ADA2 AFAP1 AFDN AHI1 ALOX5 ALOX5AP ALPK1 ANK1 ANK3 ANKRD26 ANTXR2 ANXA1 AP3M2 APAF1 APBA2 APC AQP3 ARHGAP26 ARHGAP31 ARHGEF12 ARRDC3 ATM ATP8A1 ATXN1 B3GALT2 BACH2 BASP1 BATF BATF3 BAZ2B BCL2A1 BCL2L11 BHLHE40 BICDL1 BLTP1 BLTP3A BMP2K BMPR2 BRWD1 BRWD3 BTG2 CAMK1D CAMSAP2 CAPRIN2 CASK CCDC136 CCDC141 CCDC50 CCDC88A CCL20 CCL22 CCL5 CCND2 CCR2 CCR4 CCR5 CCR7 CCR8 CD22 CD247 CD27 CD40 CD40LG CD68 CD69 CD70 CD74 CD79A CD79B CD80 CD83 CD84 CDCA7L CDK6 CDKN1A CDKN2B CEACAM1 CEMIP2 CEP128 CEP152 CEP192 CEP290 CEP295 CEP68 CERS6 CFAP44 CHD7 CHD9 CHDH CIITA COL18A1 CPAP CSF1 CSF2 CSF2RB CSGALNACT1 CST7 CTLA4 CTSB CTSL CTSW CTTNBP2NL CXCL5 CXCR5 CXCR6 CXXC5 CYSLTR1 DAAM1 DDIT4 DDX60 DDX60L DENND11 DENND5B DGKE DGKH DHCR24 DMXL1 DNAJB1 DNASE1 DOP1A DPEP2 DSTYK DUSP1 DUSP2 DUSP4 DUSP6 EGR1 EGR2 EIF2AK2 EMP1 ENTPD1 EPHA4 EPHB6 ERC1 ERN1 F2R F5 FAM13A FAM184A FAM8A1 FANCM FBXO32 FCMR FCRL3 FER FEZ1 FGL2 FKBP5 FOS FOSL2 FOXP3 FRMD4A FRMD4B FRY FTH1 FURIN FUT7 FYCO1 GAB2 GADD45A GADD45B GADD45G GAN GATA3 GBP1 GBP4 GBP5 GCNT1 GGA2 GIMAP4 GIMAP5 GIMAP7 GIMAP8 GLCCI1 GM2A GNG7 GNLY GPR15 GPR155 GPR171 GPRASP1 GRK3 GZMA GZMB GZMK H1-10 H1-2 H1-3 HBEGF HDAC9 HDGFL3 HECTD4 HEG1 HERC1 HERC2 HERC5 HIP1 HIPK2 HIVEP1 HIVEP3 HLA-DMA HLA-DMB HLA-DOA HLA-DPA1 HLA-DQA1 HLA-DQB1 HLA-DRA HLA-DRB1 HLA-DRB5 HLF HMGCS1 HOPX HPCAL4 HPGD HS3ST3B1 HSP90B1 HSPA1B HSPA5 HUWE1 HVCN1 ICAM1 ICOS ID2 ID3 IER2 IER3 IFI30 IFI44 IFI44L IFI6 IFIT1 IFIT2 IFIT3 IFNG IGF1R IGFBP4 IGSF3 IKZF2 IL12RB2 IL13 IL17A IL17F IL17RB IL18R1 IL1R1 IL1R2 IL2 IL26 IL2RA IL4I1 IL5 IL6ST IL7R IL9 INPP5F INSIG1 IPCEF1 IRAG2 IRF1 IRF4 IRF8 IRS2 ISG15 ITGA4 ITGA6 ITM2C ITPR1 ITPR2 JAKMIP2 JAML JARID2 JMY JUN JUNB KAT6B KBTBD11 KDM5B KDM7A KIAA0232 KIAA0319L KIF1B KIF5C KLF12 KLF2 KLF3 KLHL24 KLHL42 KLRB1 KNTC1 LAG3 LAT2 LAYN LEF1 LGALS1 LGALS3 LGMN LIF LMNA LPAR6 LPP LRRC32 LUZP1 LY9 LYN LYST MACF1 MAF MAL MAN1A1 MAST4 MATK MEOX1 MICAL2 MINDY2 MKRN1 MPP7 MS4A1 MSC MT2A MTR MTSS1 MX2 MXI1 MYB MYBL1 MYC MYO9A MZB1 NAMPT NEDD9 NEFL NELL2 NFKBIA NFKBID NIBAN1 NIN NKTR NLRP1 NME1 NR4A1 NR4A2 NR4A3 NT5DC2 NTRK2 OAS1 OAS3 OASL OBSCN ODC1 OSBPL10 OSM PABPC1 PARP14 PASK PATJ PCNT PCNX2 PDE3B PDE4A PDK1 PEAK1 PELI2 PFKFB3 PGAP1 PGGHG PGPEP1 PHACTR2 PHLDA1 PIK3IP1 PIK3R1 PIM2 PKD2 PLAC8 PLCG2 PLCL1 PLEK PLEKHG1 PMEPA1 POU2F1 PPFIBP1 PPP1R12B PPP1R15A PRDM1 PRF1 PRKCE PRKX PRR5L PTGER2 PTGER4 PTMS PTP4A3 PTPN13 PTPN6 RAB11FIP1 RAB30 RAB31 RALGPS2 RAPGEF2 RASA3 RASGRP2 RDH10 REL REV3L RFX3 RGS1 RGS16 RGS2 RNF19B RNF213 RORC RRBP1 RTKN2 S100A4 S1PR1 SACS SAMD9L SARAF SAT1 SATB1 SCAI SCRN1 SDC4 SEL1L3 SELL SEMA7A SERPINB9 SESN3 SETBP1 SFMBT2 SGK1 SH3PXD2A SLA SLAMF7 SLC16A1 SLC16A10 SLC1A4 SLC4A10 SLC5A3 SLC7A5 SLFN5 SMC6 SMCHD1 SMIM14 SOCS2 SOD2 SORL1 SOS1 SPATS2L SPIB SPON1 SPTBN1 SRGN ST8SIA1 STAMBPL1 STARD9 STAT1 SVIL SWAP70 SYNE1 SYNM SYTL2 SYTL3 TAGAP TANC2 TAOK1 TBC1D4 TBX21 TCF4 TCF7 TENT5C TET2 TFRC TGFBR2 TGFBR3 TIAM1 TIGIT TJP2 TMT1A TNF TNFAIP3 TNFRSF11A TNFRSF13B TNFRSF18 TNFRSF1B TNFRSF4 TNFRSF8 TNFRSF9 TNFSF10 TNFSF14 TNFSF4 TNFSF8 TNIK TNRC6B TP53INP1 TRAF1 TRANK1 TRERF1 TRIB1 TRIB2 TRIO TRPS1 TSC1 TSC22D3 TTBK2 TTN TXNIP UBASH3B UBE2J1 UBN2 USP49 UTRN VAV3 VDR VIM VPS13D VSIG1 WARS1 WDFY4 WHRN WWC2 ZBED2 ZC3H6 ZEB2 ZFP36L2 ZNF318 ZNF331 ZNF407 ZNF445 ZNF652 ZNF831

Column: jci-132-150634-s171.xlsx-Table4_genes_supp_fig10-Th2A
Caption: Supplemental Tables 3 and 4
Genes (7): CRLF2 HPGDS IL17RB IL33R KLRB1 PPARG PTGS2

Column: jci-132-150634-s171.xlsx-Table4_genes_supp_fig10-Tfh13
Caption: Supplemental Tables 3 and 4
Genes (8): CCL1 CSF2 H2AZ1 HDC IL13 IL3 IL5 PLAC8

Column: jci-132-150634-s171.xlsx-Table4_genes_supp_fig10-TH1
Caption: Supplemental Tables 3 and 4
Genes (5): CXCR3 GZMB IFNG TBX21 TNF

Column: jci-132-150634-s171.xlsx-Table4_genes_supp_fig10-TH2
Caption: Supplemental Tables 3 and 4
Genes (5): GATA3 IL13 IL4 IL5 IL9

Column: jci-132-150634-s171.xlsx-Table4_genes_supp_fig10-TH17
Caption: Supplemental Tables 3 and 4
Genes (5): CCR6 IL17A IL17F RORC ZEB2
